Paper: PMC10357106
Gene lists read by software from the paper's tables and supplementary files (Rummagene). Names were converted to human gene symbols, whatever the organism studied; row order is not kept.

Column: Suppl_TableS1.docx-0-CYP450_isoform; Suppl_TableS4.docx-0-CYP450_isoforms; omi.2023.0075.pdf-3-Unnamed_0
Caption: used as a training set (Veith et al., 2009) to evaluate further our framework (**Supplementary Table S1**)  Supplemental data
Genes (7): CYP1A2, CYP2A6, CYP2B6, CYP2C19, CYP2C9, CYP2D6, CYP3A4
